Paper: PMC8897585
Source: Rummagene, which extracts columns of genes from supplementary tables. Genes are given as human symbols even where the study used another organism, and not in the table's order.

Column: main.nxml--Gene_symbol
Caption: (NCF4), and significant down-regulation of SOD1, and Cytochrome β Chain (CYBB [NOX2]), among others (**Table 5**)  Differentially expressed genes related to detoxifying enzymes, reactive oxygen species production and scavenger proteinsALOX15CYP4F12SOD2CYP4F3CYP2F1PTGS2CYP26A1GPX2NCF4ALOX5APGPX3SRXN1NQO2TXNNCF1ALOX5PRDX3PRDX1CYBBPTGS1PRDX2SOD1ALOXE3GLRX3GCLCCYP4V2CYP1B1CYP2U1TXNRD3ALOX12BALOX15B
Genes (31): CYBB, SRXN1, ALOX5AP, PRDX2, CYP1B1, SOD1, CYP2U1, CYP2F1, GLRX3, ALOX15B, NQO2, ALOX12B, ALOXE3, TXNRD3, PRDX3, NCF1, NCF4, GPX2, PRDX1, ALOX15, CYP4F3, PTGS1, CYP4F12, GPX3, CYP26A1, SOD2, PTGS2, TXN, CYP4V2, GCLC, ALOX5

Column: mmc5.xlsx-Sheet1-Unnamed_1; mmc8.xlsx-Sheet1-Unnamed_1
Genes (152): ADAM8, RFX2, MANSC1, CNTNAP3, ASPRV1, SLC45A4, PPP1R3B, RNF149, ADM, PDLIM7, NOTCH1, ABTB1, KCNS1, G0S2, PTGS2, ZDHHC18, RSPH14, TGFA, PRDM5, LITAF, HCAR2, HCAR3, DYSF, IFITM2, NAMPT, ACSL1, PHOSPHO1, KCNB1, CCL4L2, NLRP6, R3HDM4, CEP19, PANX2, MXD1, TNFAIP6, CXCR2, KRT23, CACNA1E, BASP1, ACOD1, FRAT2, TREM1, KCNJ15, SHH, OSM, ALPL, ITGB4, INHBB, TLE3, CFAP45, CFAP92, PLS3, BCL6, CMTM2, CFAP58, CSF2RB, PADI2, BTNL8, CYP4F3, CCR3, GCOM1, NIBAN1, LIMK2, LRG1, DAPK2, NTNG2, HSPA6, REM2, FAM53C, NPIPB9, PROK2, INKA2, FPR2, NCF4, ST6GALNAC2, EPHB1, ROPN1L, CXCL8, NFIL3, BCL2A1, ATP1A4, ADGRG3, TGM3, MAFF, SOD2, NSUN7, XPO6, SHOC1, RNF24, BICDL2, MT-ND4L, MMP9, DHRS13, AOC3, CSRNP1, TECPR2, CCNJL, AQP9, CXCL1, IFIT2, MAK, EGR3, ALOX5AP, DENND3, MBOAT7, CYSTM1, TNFRSF10C, PI3, TAS1R1, OTX1, IL1R2, LMTK1, KREMEN1, CLEC9A, MME, GLUL, STX3, MGAM, AOC2, C5AR1, NABP1, FCGR3B, TREML2, IL18RAP, TP53INP2, FPR1, KIAA0319, VNN2, GPR143, KDM6B, LRP10, TRPM6, DGAT2, PLIN5, CEACAM3, SLC22A1, CLEC18A, BTG2, PLIN4, ADGRE3, FFAR2, CXCR1, DHX34, MMP25, SEC14L1, CA4, SLC25A37, CHRNB2, LRRC4, KAZN, FLT3, CSF3R
